Paper: PMC3261672
Gene lists read by software from the paper's tables and supplementary files (Rummagene). Names were converted to human gene symbols, whatever the organism studied; row order is not kept.

Column: bjc2011551a.nxml--Unnamed_0
Caption: prevent cell senescence and also exhaustion of stem/cancer stem cells (Bracken et al., 2007; **Table 2**)  Direct EZH2 targets and their function in cancerDKK1INK/ARFBMPR1BCDH1DAB2IPADRB2VASH1RAD51
Genes (7): RAD51, DAB2IP, VASH1, CDH1, BMPR1B, ADRB2, DKK1
